Paper: PMC10521408
Source: Rummagene, which extracts columns of genes from supplementary tables. Genes are given as human symbols even where the study used another organism, and not in the table's order.

Column: 12883_2023_3394_MOESM1_ESM.docx-3-Unnamed_0
Caption: Supplementary Material 1
Genes (5): FZD8 NLK FZD9 CSNK2A1 EP300

Column: 12883_2023_3394_MOESM1_ESM.docx-4-Unnamed_0
Caption: Supplementary Material 1
Genes (5): FZD3 APC DKK3 CTNNB1 GSK3B

Column: 12883_2023_3394_MOESM2_ESM.docx-0-Unnamed_0
Caption: Supplementary Material 2
Genes (11): AXIN1 AXIN2 FRAT1 EP300 DVL1 DVL2 GSK3A NKD1 WIF1 BTRC FZD7

Column: 12883_2023_3394_MOESM2_ESM.docx-1-Unnamed_0
Caption: Supplementary Material 2
Genes (18): LEF1 FRZB TLE1 SFRP4 FZD9 FZD1 FZD3 PORCN DKK1 FZD8 WNT4 KREMEN1 CXXC4 WNT2 WNT3 MYC FZD6 PYGO1

Column: 12883_2023_3394_MOESM2_ESM.docx-4-Unnamed_0
Caption: Supplementary Material 2
Genes (7): FZD3 GSK3B PORCN CSNK2A1 CSNK1A1 TCF7L1 DKK3
